Paper: PMC6196572 (part 2 of 4)
Gene lists read by software from the paper's tables and supplementary files (Rummagene). Names were converted to human gene symbols, whatever the organism studied; row order is not kept.

Column: 13148_2018_555_MOESM5_ESM.xlsx-Expression_vs_Methylation-GB_Inc_Expressed_Genes
Genes (1204): A1CF A2M ABCA1 ABCA8 ABCB1 ABCC1 ABCG2 ABI3 ABI3BP ABLIM2 ABLIM3 ACHE ACOX1 ACSF2 ACTA1 ACTR3B ACYP1 ADA2 ADAM28 ADAM8 ADAMTS1 ADAMTS2 ADAMTSL4 ADAT3 ADCY3 ADCY5 ADCY9 ADH1B ADH6 ADRM1 ADTRP AEN AFMID AGAP3 AGO2 AGR3 AGRN AHCYL2 AHNAK AIRIM AKAP12 AKT3 ALDH4A1 ALKBH2 ALPI AMDHD2 AMOT ANK3 ANKRD13A ANKRD13B ANKRD40CL ANKRD44 ANKS6 ANO9 ANTKMT ANTXR2 AOC3 AP1S1 AP1S2 APBB1 APBB1IP APCDD1 APOBR AQP8 ARHGAP10 ARHGAP15 ARHGAP25 ARHGAP30 ARHGAP39 ARHGAP4 ARHGAP42 ARHGAP44 ARHGAP9 ARHGEF18 ARHGEF25 ARHGEF37 ARHGEF6 ARL14 ARRB1 ARRDC1 ARSL ARVCF ASAP3 ASB2 ASIC1 ASPSCR1 ATIC ATP11A ATP2A3 ATP2B4 ATP8A1 ATP8B2 ATRIP AXIN2 AZGP1 B3GNT6 B3GNT7 B4GALNT2 B4GALNT3 B4GALT7 B9D1 BACE2 BAMBI BCAR3 BCL2L11 BCL2L15 BDKRB1 BGN BHLHE41 BIN2 BIRC3 BMERB1 BMF BMP3 BMP4 BOC BRAT1 BTBD3 BTK BTNL8 BUB3 C11orf86 C16orf89 C19orf33 C1QB C1QTNF5 C1orf21 C2 C7 CA12 CA7 CAB39 CAD CADM3 CALB2 CALCOCO2 CALD1 CAMK2D CAPN13 CAPN5 CAPN9 CARS2 CAVIN1 CAVIN2 CBX4 CCDC152 CCDC57 CCDC80 CCL13 CCL20 CCL21 CCL28 CCL5 CCND1 CCNG2 CCNI2 CCNJ CCNYL1 CCPG1 CCT3 CCT6A CD163 CD163L1 CD209 CD247 CD276 CD2AP CD33 CD36 CD37 CD3E CD4 CD44 CD46 CD53 CD6 CD69 CD7 CD79A CD79B CD8A CDC14A CDC20 CDC25B CDC42EP3 CDC50B CDC6 CDCA3 CDCA5 CDCA7 CDH11 CDHR2 CDHR5 CDIP1 CDK1 CDK5 CELSR1 CENPM CENPW CEP55 CES2 CES3 CFB CFD CFH CFHR1 CFL2 CFP CHCHD6 CHGA CHGB CHI3L1 CHPF CHRDL1 CHST15 CHST5 CHTF18 CLBA1 CLCA1 CLCN7 CLDN1 CLDN23 CLDN5 CLDN8 CLEC10A CLIC2 CLIC5 CLIP4 CLK2 CLMP CLPB CLU CLYBL CMBL CMKLR1 CMSS1 CNKSR3 CNN1 CNNM2 CNNM4 CNTFR CNTN4 COL12A1 COL14A1 COL17A1 COL1A1 COL1A2 COL3A1 COL4A1 COL5A1 COL5A2 COLEC12 COMT CORO2A COXFA4L3 CPA3 CPED1 CPM CPQ CPSF1 CPT1A CREBRF CRYAB CSF1R CSF2RB CSRP1 CTPS1 CTSF CTSG CTSS CXCL1 CXCL3 CXXC5 CYBRD1 CYP2S1 CYRIA CYTH4 CYYR1 DAAM2 DBNDD1 DCN DDR2 DDX21 DDX31 DDX60 DEGS2 DEMA1 DENND1C DENND5B DES DGKA DGKZ DHRS9 DHX30 DHX34 DISP2 DIXDC1 DMD DMKN DNMT1 DOCK10 DOCK2 DOCK8 DOK2 DPCD DPT DPYD DPYSL3 DST DTNB DUSP14 DUSP4 DVL1 DYRK2 E2F1 E2F5 E4F1 EBI3 EBP ECE1 ECE2 ECI2 ECRG4 EDIL3 EDNRB EEF1D EEF2 EEPD1 EFEMP1 EHHADH EIF4A1 EIF4EBP1 ELMO1 ELN ELOVL5 EMB EMC8 EMP1 ENC1 ENDOD1 ENGASE ENPP2 ENTPD6 ENTREP2 EPAS1 EPB41L3 EPB41L4A EPB41L4B EPHA10 EPHA2 EPHB3 ETS1 ETS2 ETV4 EVA1B EVL EVPL EXOC6B EXOSC7 EZH2 F13A1 F2R F2RL1 FABP2 FABP4 FADS2 FADS3 FAM107A FAM107B FAM117A FANCI FARP1 FASN FASTKD4 FAU FBLN1 FBXL8 FBXO32 FCGBP FEN1 FER1L6 FERMT2 FEZ1 FEZ2 FGD4 FGFR1 FGFR2 FGFRL1 FGGY FHL1 FKBP10 FKBP1B FLI1 FLNA FMNL2 FNBP1 FNIP2 FOLR2 FOS FOXA2 FOXN3 FOXO4 FOXRED2 FRMD1 FRMD3 FRMD4B FRZB FSCN1 FSTL3 FTSJ1 FUCA1 FXYD3 FXYD5 FXYD6 FYB1 GALNT6 GAS7 GBP3 GCG GCNT2 GCNT3 GDPD2 GDPD3 GDPD5 GFUS GIMAP1 GIMAP4 GIMAP5 GIMAP7 GIMAP8 GJB3 GLOD5 GLP2R GLTP GMFG GMPR GNA11 GNA13 GNAI1 GNAL GNAO1 GNB1L GNG12 GNG2 GNG7 GNL3 GPC1 GPR15 GPSM2 GPT2 GPX2 GPX3 GPX4 GRAMD2B GRB10 GRB7 GREM2 GSN GTF2IRD1 GTSE1 GUCA2B GUK1 GYPC GZMA GZMB GZMM HAGHL HAUS7 HBB HCLS1 HDGFL3 HELZ2 HEPACAM2 HERC3 HES6 HGD HHLA2 HK2 HM13 HMBS HMGA1 HOXB6 HOXD1 HPGDS HSD17B10 HSD17B2 HSPA2 HSPA8 HSPB8 HSPD1 HSPE1 HTRA3 HVCN1 HYAL2 IDUA IER3 IFITM1 IFITM2 IGFBP3 IGFBP6 IGLL1 IGSF9 IKZF1 IL10RA IL16 IL1R1 IL2RB IL6R IL6ST IMP4 INTS7 IPO5 IQGAP2 IQGAP3 IRAG1 IRAK1 ITGA4 ITGA7 ITGB7 ITIH5 ITLN1 ITLN2 ITM2A ITPKB JAG2 JAM3 JAZF1 JOSD1 JPH1 KANK2 KCNMA1 KCNMB1 KCNN4 KCNQ1 KCNS3 KDELR3 KHDC4 KIAA0513 KIAA1671 KIF9 KIFC1 KIFC2 KIFC3 KIT KLF4 KLK1 KLRB1 KRT20 KRT7 KRT80 L1CAM LAGE3 LAMA5 LAPTM4B LARGE1 LAS1L LCN2 LCP1 LDHB LDHD LENG8 LFNG LGALS4 LGR4 LILRB5 LIMA1 LIMK1 LIPG LITAF LMBRD1 LMNB2 LMO2 LMOD1 LONP1 LOXL1 LOXL2 LPAR1 LPCAT1 LPIN3 LPP LRFN4 LRP11 LRP3 LRRC1 LRRC14 LRRC31 LRRC66 LSP1 LTB LTK LY6E LY86 MACIR MACROD1 MAD2L2 MAF MALL MAMDC2 MAN1C1 MAOA MAOB MAP4K1 MAPK8IP3 MARCKS MARS2 MATK MATN2 MB MBNL1 MCM2 MCM3 MDFI MDFIC ME1 MEF2C MEIS1 MEST MET METRN MFAP5 MFSD12 MGLL MGP MGRN1 MIB2 MICAL2 MID1IP1 MIDEAS MMP11 MMP12 MMP28 MMP7 MOCS1 MORC4 MRGPRF MRPL55 MS4A4A MS4A6A MS4A7 MSI2 MSRA MSRB3 MT1H MTHFD1L MUC13 MXI1 MYC MYH11 MYLK MYO15B MYO1D MYORG MZF1 NAA10 NAT10 NCAPG2 NCKAP1L NDN NDRG2 NDUFS7 NEBL NEDD4L NEDD9 NEGR1 NEU4 NEURL1B NFE2L3 NHERF4 NHSL1 NIBAN1 NID2 NKRF NMB NME1 NME2 NMRAL1 NOB1 NOP58 NOS3 NOTCH3 NR2F1 NR3C1 NR5A2 NRP2 NSDHL NT5DC2 NTHL1 NTN1 NUDCD1 NUDT1 NUP188 NUTF2 NXN ODC1 OGT OLFM1 OLFML1 OLFML2A OLFML2B OSBPL1A OTOP2 OXLD1 P2RX1 P2RY1 P2RY14 PABPC3 PACSIN2 PADI2 PAG1 PALD1 PALLD PALM PAMR1 PAPSS2 PAQR5 PBLD PBX1 PCBP4 PCK1 PCLAF PCNA PCSK1N PCSK5 PDCD4 PDE2A PDE3A PDE4D PDE5A PDE8A PDE9A PDF PDGFD PDGFRA PDGFRB PDLIM3 PDPN PDZRN3 PELI2 PEMT PER3 PERP PES1 PEX10 PEX26 PGCKA1 PGD PGM1 PHF19 PHGDH PHGR1 PHLDA2 PHLPP2 PI16 PIEZO1 PIGU PIGZ PIK3CD PIP5K1B PITPNM3 PKIB PKM PLAAT3 PLAC8 PLCD1 PLCD3 PLCE1 PLCG1 PLCG2 PLCL2 PLD1 PLEKHA7 PLEKHB1 PLEKHG5 PLEKHG6 PLK3 PLN PLOD2 PLOD3 PLP1 PLS1 PLS3 PLXNA1 PLXNA3 PMEPA1 POC1A PODXL PODXL2 POLD2 POLR1C POLR2L POLR3H POLRMT PORCN PPARGC1A PPM1H PPM1L PPP1R12B PPP1R13L PPP1R14D PPP1R16B PPP2R3A PPRC1 PRC1 PRDX2 PRELP PRKAR1B PRKAR2B PRKCB PRKG1 PRMT3 PRNP PROCR PROSER1 PRPF6 PRPS1 PRSS22 PSAT1 PSMG3 PSMG4 PTCD1 PTDSS2 PTGDR2 PTK7 PTN PTP4A3 PTPN21 PTPRC PTPRH PTPRR PUF60 PUS1 PYY QPRT QSOX2 QTGAL QTRT1 RAB27A RAB30 RAB37 RAB5IF RABEPK RACGAP1 RAI2 RANBP1 RANGAP1 RAPGEFL1 RARG RASGRP2 RASSF2 RASSF5 RASSF6 RAVER2 RBCK1 RBKS RBM47 RBP1 RBP5 RCAN2 RCBTB1 RCC1 RCN3 RCSD1 RECQL4 RETREG1 REX1BD RGL1 RGL2 RGMA RGS10 RGS16 RGS2 RGS5 RHBDF1 RHBDF2 RHOD RHOF RHPN1 RILP RNF43 RPIA RPL10 RPL18 RPL18A RPL21 RPL22L1 RPL26L1 RPL28 RPL39 RPL7A RPLP2 RPS10 RPS15 RPS18 RPS2 RPS3 RPS5 RPS6KA5 RPS7 RPS8 RPSA RSAD2 RTEL1 RTN1 RUBCNL RUNX1 RUVBL1 S100A9 S100B S100P S1PR1 SAMD10 SAMD13 SAMD4A SAMD9 SAMSN1 SAPCD2 SBNO2 SCAMP2 SCAMP5 SCARA5 SCARB1 SCD SCG2 SCGB2A1 SCGN SCLY SCN1B SCP2 SCUBE2 SECTM1 SELENOP SEMA6D SERPINE1 SERPINE2 SESN1 SEZ6L2 SF3B3 SFRP1 SFRP2 SGCA SGCE SGK1 SGK2 SH3BGR SH3BGRL SH3BGRL2 SH3BP4 SH3PXD2B SHB SHLD1 SHROOM3 SIGLEC1 SIGMAR1 SLAMF7 SLC11A2 SLC12A8 SLC16A9 SLC17A4 SLC17A9 SLC19A1 SLC19A2 SLC1A5 SLC20A1 SLC22A17 SLC22A23 SLC25A29 SLC25A34 SLC29A2 SLC2A1 SLC2A13 SLC30A4 SLC31A2 SLC37A2 SLC38A5 SLC39A10 SLC39A4 SLC3A1 SLC41A2 SLC44A4 SLC4A4 SLC51B SLC5A6 SLC6A6 SLC7A1 SLC7A5 SLC9A1 SLC9A2 SLC9A3 SLC9A9 SLCO2A1 SLIT3 SLMAP SMAD6 SMAD7 SMIM3 SMOC2 SMOX SMPD3 SMYD3 SND1 SNORC SNTB1 SNX24 SOCS2 SORBS1 SORBS2 SOS2 SPARC SPART SPECC1 SPHK1 SPIB SPIN4 SPMIP4 SPN SPNS2 SPON2 SPP1 SPRY4 SPTBN2 SPTLC3 SQLE SRD5A3 SRI SRPX SRPX2 SRSF7 SSBP2 SSC5D SST ST3GAL2 ST6GALNAC1 STAB1 STK17B STK36 STMN2 STPG1 STXBP1 SULF1 SULT2B1 SUV39H1 SVIL SYNC SYNE3 SYNGR1 SYNM SYNPO SYNPO2 SYT11 SYT7 SYTL1 SYTL2 TAF1D TAGAP TAGLN TARBP1 TBC1D16 TBC1D9 TBCD TCEA3 TCEAL7 TCF21 TCF3 TCF7L1 TCFL5 TEAD4 TESC TFAP4 TFF1 TGFB1I1 TGFBI TGFBR3 THBS2 THOP1 THY1 TIMP1 TINAG TK1 TKT TLCD3A TLCD4 TLE2 TLE4 TLR3 TMEM100 TMEM131 TMEM140 TMEM171 TMEM185B TMEM187 TMEM25 TMEM273 TMEM37 TMEM47 TMEM9 TMIGD1 TMTC4 TNFRSF10A TNFRSF10B TNS1 TNS4 TNXB TOM1L2 TOP1MT TOX TP53INP2 TP53RK TPD52L1 TPD52L2 TPGS1 TPM1 TPM2 TPSG1 TRABD TRAF3IP2 TRAF3IP3 TRAF5 TRAK2 TREM2 TRIM16 TRIM27 TRIM29 TRIM31 TRIM36 TRMT2A TRMT61A TRPM6 TSC22D3 TSEN2 TSPAN1 TSPAN18 TSPAN5 TTC22 TTI1 TTYH3 TUBA1C TUBA4A TUBG1 TYMS UBD UBTD1 UBXN11 UCHL1 UCHL3 UCKL1 UCN3 UFSP1 UGDH UGGT2 UGP2 UGT1A10 UGT1A8 UHRF1 URB1 USP2 UTP14A UTP18 VARS1 VAV1 VCAM1 VCAN VEGFA VILL VIP VIPR1 VPS35L VSIG4 VWA1 WAS WASHC2C WDR13 WDR18 WDR24 WDR62 WDR7 WDR77 WFDC1 WIPF1 WNT5A WSCD1 WWTR1 XDH YAE1 YDJC YRDC ZBTB18 ZBTB7C ZEB1 ZEB2 ZFP3 ZFYVE28 ZG16 ZNF205 ZNF251 ZNF415 ZNF511 ZNF575 ZNF593 ZNF703 ZNF783 ZP3 ZSCAN18 ZSWIM4 ZZEF1

Column: 13148_2018_555_MOESM5_ESM.xlsx-Expression_vs_Methylation-Prom_Dec_Expressed_Genes
Genes (369): ABLIM2 ABLIM3 ACSF2 ACTA1 ACTR5 ACVRL1 ADA ADAP2 AGAP3 AGO2 AKAP12 AKR1C3 ALG3 ALKBH2 ALPI AMDHD2 AOC3 APBB1IP APC APCDD1 APOBEC3B ARHGAP10 ARHGAP30 ARHGAP39 ARHGAP42 ARHGEF25 ARMCX1 ATL1 ATOH1 ATP8B2 AXL B3GALT5 B3GNT7 BARX2 BCL2L11 BDH2 BEX4 BGN BMERB1 BMP3 BOC BTBD3 C1orf115 C2 CA4 CA7 CADM3 CALD1 CBX4 CBX8 CCND1 CCNJ CCNO CD2AP CD44 CDC25B CDH3 CDK1 CDK2 CDT1 CFD CHCHD5 CHGB CLIP4 CMSS1 CNTN4 COL14A1 COL1A2 COL5A1 CPED1 CPQ CPSF1 CROT CSRP1 CTPS1 CYBRD1 CYP4F12 D2HGDH DAAM2 DCPS DCUN1D2 DDR2 DEF8 DEMA1 DES DFFB DGKZ DHDDS DIXDC1 DNAJB5 DOCK2 DTNB DVL1 E2F1 ECE2 ECRG4 EIF4EBP1 EIF6 ENDOD1 EPAS1 EPHX2 EVA1B EXOSC2 F12 F2R FADS2 FAM221A FANCI FARP1 FBL FBLIM1 FBLN1 FDXR FHL1 FKBP10 FKBP1B FLI1 FLVCR2 FOXF1 FOXF2 FXYD1 FXYD5 GARIN5A GCAT GCSH GDPD5 GJB3 GNAI1 GNAL GNAO1 GNG11 GPC1 GPR15LG GPT GPX3 GRAMD1A GSN GSTM2 GSTM5 GTF3A GTPBP3 GYPC H2AC25 H2AX HAGHL HELZ2 HES4 HHEX HNF4G HOXB6 HPDL HSPA2 HSPB2 HSPB8 HTRA3 IER3 IER5L IFITM3 IKZF1 IL1R1 IL6R IQGAP2 ITGA4 JAM2 JAM3 KCNMA1 KCNQ1 KCNS3 KIF13B KIFC1 KIT KLHDC8B KPNA2 KRT7 KTN1 LAG3 LFNG LGALS3 LIMK1 LOXL1 LPP LSP1 LTB LY6E MAB21L2 MACROD1 MADCAM1 MAGEH1 MANEAL MARCKS MATCAP1 MATN2 MBNL1 MDFI MDFIC MEIS1 MEST METTL1 MICAL2 MIDEAS MIF MMP14 MMP28 MPG MRPL23 MS4A4A MSRA MSRB3 MT1E MT1H MT1M MYL9 MYO15B NEDD4L NEK6 NEU4 NEURL1B NOL3 NOM1 NOP2 NQO2 NR5A2 NRP2 NSDHL NTMT1 OLFM1 OLFML2A OTOP2 PABPC3 PALLD PALM PAQR4 PAQR5 PCBP4 PDE3A PDE9A PDGFRA PDPN PFDN2 PGAM5 PGGHG PGM1 PIGU PIP5K1B PITX1 PKM PLAC9 PLAGL2 PLAU PLCE1 PLEKHG5 PLEKHO1 PLS3 PLXNA1 POLR1C POLR1H POLRMT PORCN PPP1R16B PRELP PRKACB PRKAR2B PRKCB PRKG1 PSAT1 PSMG3 PTK7 PTPRH QPCT QSOX2 RAB37 RAC3 RASSF5 RBKS RCL1 RCN1 RCSD1 RFC3 RFC4 RGS2 RHBDF1 RHOD RIPK2 RNF43 RPL18 RPL21 RPL37A RPLP1 RPUSD1 S1PR1 SAMD4A SCAMP2 SCN1B SCP2 SEMA3F SEMA6D SESN2 SH3BGR SH3BP4 SHLD1 SLC25A10 SLC25A22 SLC26A2 SLC29A1 SLC2A1 SLC37A2 SLC43A1 SLC44A4 SLC4A2 SLC9A2 SMCHD1 SMOC2 SNRPF SNX24 SOCS2 SOCS6 SORD SOWAHB SOX9 SPHK1 SPIB SPTLC3 SRM SSBP4 SSC5D SSPN STAB1 STX16 SULF1 SUV39H1 SYNGR1 TAGLN TBC1D16 TCF21 TCF7 TCF7L1 TGFB1I1 TLE4 TMEM140 TMEM171 TMEM253 TMEM35A TMEM37 TMEM61 TMEM63C TMEM97 TNFSF12 TRABD TRAP1 TRIM36 TRMT1 TSPAN11 UBD UCHL1 UCN3 UGP2 VCAN VIPR1 VSIR WFDC1 WFS1 ZBTB18 ZEB1 ZFP3 ZMIZ2 ZNF134 ZNF593 ZNF783 ZNF844

Column: 13148_2018_555_MOESM5_ESM.xlsx-Expression_vs_Methylation-Prom_Inc_Expressed_Genes
Genes (438): ABCE1 ABHD16B ABHD5 ABI3 ACACB ACADM ACHE ACSF2 ACTR5 ACVRL1 ADAM28 ADAP2 ADRA2A ADRM1 AEN AGAP3 AGAP6 AGO2 AGTRAP AKAP12 ALG3 ANKRD12 ANKRD13D ANPEP AOC3 AP1S1 APOBR AQP8 ARHGAP15 ARHGAP25 ARHGAP4 ARHGAP42 ARHGAP9 ARHGEF18 ARMCX1 ASXL1 ATAT1 ATOH1 ATP11A ATP2B4 ATP8B2 ATRIP B3GALT4 BACE2 BAMBI BARX2 BDH2 BDKRB1 BGN BMERB1 BMP3 BMP4 BTBD3 BTNL8 BUB3 C11orf86 C1QA C1QB C1orf53 C2 CA12 CA4 CA7 CAD CADM3 CALB2 CALD1 CAPN2 CAPN9 CASP7 CBX4 CBX8 CCL13 CCL20 CCNB1 CCND1 CCNJ CD2 CD2AP CD33 CD36 CD4 CD44 CD53 CD6 CDC25B CDHR5 CDK5 CENPN CENPW CFH CFP CHAC1 CHGA CHP1 CLCA1 CLCN7 CLEC2D CLIP4 CLU CNN1 CNN2 COL3A1 COMT CPA3 CPQ CPT2 CRACD CROT CSF2RB CTSW CXXC5 DCPS DDX31 DEMA1 DFFB DGKA DHDDS DHRS9 DISP2 DMKN DNAJB5 DOCK8 DORIP1 DPH2 EAF2 ECE2 EIF4A1 EIF5AL1 ENDOD1 ENHO ENOPH1 ENPP1 EPHB3 ERLN ETHE1 EXOSC4 F12 F2R FAM117A FAM162A FAM174C FAM221A FBXL6 FBXO22 FERMT2 FGD4 FHL1 FKBP10 FOXA2 FOXF1 FPGS G6PC3 GAS7 GCNT2 GDPD2 GIMAP1 GIMAP4 GIMAP5 GIMAP7 GIMAP8 GLIPR2 GNAI1 GNG12 GNG2 GNG7 GNL3L GOLT1A GPC1 GPR15 GPR35 GPT GPT2 GPX3 GRAMD2B GRB7 GRINA GSN GSTP1 GUCA2B GUK1 GZMA HAUS7 HERC3 HHLA2 HILPDA HMGA1 HMOX1 HOXB6 HSPA2 HSPB2 HTRA3 IER3 IFI44 IFI6 IFITM1 IKZF1 IL16 IL17RB ITGA2 ITGA4 ITM2C JAM2 KCNQ1 KCNS3 KHDC4 KIAA1671 KIFC1 KLK1 KNSTRN LAPTM4B LCN2 LFNG LGI4 LMNB2 LOXL1 LPIN3 LRRC14 LRRC61 LRRC8E LSM2 LSP1 LY6E LY6G5B LY86 MAGEH1 MAP4K1 MATN2 MB MCM5 MDFI MEP1A MEST MET MGRN1 MIER1 MPG MROH6 MS4A7 MSH5 MSRA MSTO1 MT1X MT2A MTHFD2 MTM1 MXI1 MZF1 NAT2 NBL1 NCAPH NEDD4L NEK6 NEURL1B NMD3 NME2 NOLC1 NOM1 NONO NOS3 NR5A2 NTN1 NXN OAS3 OLFM1 OLFML1 OSBPL1A OTOP2 PABPC3 PALD1 PALLD PAPSS2 PAQR4 PCK1 PDE8A PDGFRA PERP PEX11A PGCKA1 PGM5 PHGDH PHGR1 PKM PLAC9 PLAGL2 PLAU PLCL2 PLEKHB1 PLEKHG6 PLP1 PLS3 PLXNB1 POLD2 POLR2L PORCN POTEE PPAN PPIL1 PPM1L PPP1R12B PPP2R3A PPP4C PRDX6 PRICKLE3 PRKACB PRMT7 PRPF6 PSMB5 PSMG3 PTCD1 PTDSS2 PTK7 PTN PTPRC PTPRR PUS7 PYCR3 QPCT QSOX2 RAB37 RAC3 RAD54L RAN RANBP1 RASSF5 RAVER2 RCC1 RCSD1 RDH5 RFC3 RGL2 RGMA RGS2 RHOD RHPN1 RIOK3 RMDN2 RNASEH2A RNF208 RPL18 RPLP1 RPS15 RPS2 RPS3A RRM2 RRP1 S100A9 S100P SAMD13 SBNO2 SCAMP2 SCAMP5 SCD SCGB2A1 SCGN SECTM1 SEMA6D SGK2 SH3BGR SHROOM3 SLC25A22 SLC29A1 SLC2A8 SLC39A10 SLC4A2 SLC9A2 SLC9A3 SLMAP SMCHD1 SMPDL3A SMYD5 SNCG SND1 SPECC1 SPP1 SPTLC3 SRD5A3 SRPX2 STAB1 STMN2 SULF1 SULT2B1 SYNGR1 SYNPO SYT11 SYTL1 TBC1D9 TBCD TCEAL3 TCEAL7 TCFL5 TFDP1 TGFB1I1 TGFBI TIMP1 TINAG TLCD4 TLE4 TM7SF2 TMEM171 TMEM185B TMEM201 TMEM273 TMEM63C TMEM82 TMEM97 TNFRSF12A TNFRSF17 TNS4 TNXB TPM1 TPSAB1 TPSG1 TRAF3IP3 TRIM31 TRIP13 TRIP6 TSPAN1 TSPAN18 TUBA1B TUBA1C UCHL3 UFSP1 UGT1A10 UGT1A8 UHRF1 VARS1 VCAM1 VILL VIP VWA1 VWA5A WAS WDR54 ZBTB18 ZEB2 ZG16 ZZEF1

Column: 13148_2018_555_MOESM8_ESM.xlsx-Prom_DM_CpGs-CpG_sites_with_Increased_Methylation
Caption: performing reduced representation bisulfite sequencing (RRBS) assay in a patient-derived colon tumor cell line (V**8**)  Dataset 3: DACOR1-mediated changes in DNA methylation from RRBS data. Dataset contains distribution of methylated CpG sites obtained from RRBS assay of V852 cells that were transduced with a control LV or a DACOR1-expressing LV vector. Differentially methylated CpG sites are also presented with gene names and corresponding counts of differentially methylated CpG sites for both gene bodies and gene promoter regions. (XLSX 950 kb)
Genes (1250): ABAT ABCD1 ABCD3 ABHD5 ABITRAM ABL1 ACAD10 ACADM ACAN ACBD4 ACER3 ACIN1 ACLY ACY1 ADA ADAM8 ADAM9 ADAMTSL2 ADGRB1 ADGRE5 ADPRS ADRB1 ADSS1 AFTPH AIMP2 AIP AK4 AKAP11 AKNA ALDH16A1 ALDOA ALKBH3 ALLC ALOX12B AMDHD1 AMHR2 AMZ1 ANAPC4 ANG ANKRD11 ANKRD12 ANKRD13A ANKRD22 ANKRD35 ANO9 ANP32B ANTKMT AP1M1 AP3M2 AP4E1 AP4S1 AP5S1 AQP11 ARF1 ARHGAP10 ARHGAP11A ARHGAP17 ARHGAP30 ARHGAP45 ARHGEF12 ARHGEF17 ARHGEF40 ARID2 ARL10 ARL6IP1 ARMC7 ARMC8 ARMCX4 ARMH1 ARSL ARV1 ASH2L ASIC1 ASPNAT ATAD3B ATF3 ATF6 ATL1 ATOH1 ATP12A ATP1A1 ATP2A2 ATP6AP2 ATRAID ATRN ATXN7 AVPR1B AXL B3GALT6 B3GNT4 B4GALNT2 B4GALNT4 B4GALT2 BAD BAHD1 BAIAP3 BANF1 BBS4 BCR BEAN1 BET1L BEX3 BHLHE23 BICD1 BICRAL BIVM BKGD BLOC1S1 BLTP3A BMI1 BNC1 BNIP1 BNIP2 BPTF BRCA2 BRI3 BRMS1 BRPF3 BSN BTAF1 BTF3L4 BTK BYSL BZW1 C12orf60 C18orf54 C19orf44 C19orf67 C1GALT1C1 C1QTNF12 C1orf21 C2orf68 C3orf38 C8orf44-SGK3 C9orf85 CA13 CABP7 CACNA2D3 CALCB CALML3 CAMK1D CANX CAPNS1 CARM1 CARMIL1 CARMIL2 CBFA2T3 CBLN4 CBX2 CCAR2 CCDC136 CCDC18 CCDC28B CCDC60 CCDC66 CCDC78 CCDC83 CCDC97 CCND2 CCS CCT7 CD109 CD151 CD81 CD82 CDC25B CDC37L1 CDC42EP5 CDC73 CDCA2 CDH1 CDH15 CDH23 CDH4 CDHR5 CDK16 CDK2AP2 CDKN1B CDKN2C CEACAM4 CELF5 CELSR3 CEP192 CEP43 CEP68 CERS1 CFAP68 CHAT CHCHD5 CHCHD7 CHD8 CHN2 CHODL CHRNA7 CHST7 CIBAR1 CIC CIMIP2B CKAP2 CLCN3 CLCN5 CLCNKB CLEC7A CLP1 CLTCL1 CMTM3 CNOT2 CNPY4 CNTD1 CNTN1 CNTNAP2 CNTNAP5 COG1 COL27A1 COL5A1 COMMD6 COPS6 COQ8A COQ8B COX20 CPB2 CPEB2 CPNE6 CPXCR1 CRELD1 CRIP2 CSNK1D CTHRC1 CTSD CTSW CTU2 CUEDC2 CUL4A CUTA CUX1 CXCL12 CXXC5 CXorf58 CYB561D2 CYB5D1 CYB5R2 CYB5R3 CYP26C1 CYP27A1 CYP4V2 DAAM1 DAGLA DAP3 DAPK1 DAW1 DBI DCAKD DCLRE1B DCST2 DDB2 DDX19B DDX3X DDX46 DDX51 DDX55 DEAF1 DEF8 DENND3 DFFB DGCR8 DGKE DHRS13 DHRS4 DIO3 DIPK2A DIS3L DISP2 DLG3 DLK2 DLL3 DLL4 DNAAF6 DNAAF8 DNAH10 DNAJA3 DNAJB5 DNAJC4 DOCK11 DOCK5 DPEP1 DPF2 DPY19L4 DPYSL2 DRAM1 DRAXIN DRC4 DSG2 DTNBP1 DTX4 DUOX1 DUSP23 E2F3 EAF1 EBAG9 EDARADD EDN1 EFNA1 EFNA4 EHBP1 EHBP1L1 EIF2S3 EIF3H EIF4B EIF5B ELK3 EME2 EML6 EMX1 ENO3 ENOPH1 ENPP1 ENTPD2 EP300 EPB41L5 EPDR1 EPN1 EPPIN-WFDC6 EPS8L2 ERBB3 ERBIN ERCC6L2 ESAM ESCO2 ESRRA ESYT1 ETHE1 EXOSC8 EXTL3 F10 F2RL1 FAAP20 FABP5 FAM110D FAM117B FAM120B FAM124A FAM149A FAM219B FAM228B FAM234A FAM9A FANK1 FAR2 FARP2 FARS2 FAS FAT4 FBRS FBXL15 FBXL19 FBXO7 FBXW4 FCF1 FDFT1 FEM1A FGF18 FGFR1OP2 FGFRL1 FHIP1A FIG4 FIMP1 FKBP10 FKBP2 FLVCR2 FLYWCH2 FMR1 FNDC3B FOSL2 FOXF1 FOXG1 FOXH1 FOXO3 FOXP4 FOXQ1 FPGS FRAS1 FRMD6 FRY FZD10 G0S2 G3BP1 GAB1 GABARAP GABPA GADD45B GAL GALK2 GALNT2 GALNT7 GALNT8 GAPDH GAREM2 GATA4 GCDH GDA GDF1 GDF11 GEN1 GFI1B GGA1 GID8 GJB1 GK GLRX5 GLYCTK GMIP GMPPA GNA11 GNB1L GNG10 GOLGA5 GOLGA7B GORAB GPBP1 GPD2 GPIHBP1 GPN1 GPR137C GPR25 GPR39 GPR50 GPR6 GPRC5C GPRIN2 GPS1 GPSM2 GPX1 GRB7 GRHL3 GRIP1 GRK3 GSPT2 GSTP1 GSX2 GTF2H1 GTF2H5 GTF2IRD1 GTF3C1 GTF3C6 GUF1 GUK1 GZF1 H1-3 H2AC17 H2AC21 H2BC17 H2BC5 H2BC9 H3C4 H4C16 HDAC9 HDGFL2 HEMK1 HERC3 HES1 HGSNAT HHAT HIC1 HIP1R HIPK3 HIVEP1 HM13 HMBOX1 HMGA1 HMGN2 HOXA7 HOXA9 HOXB8 HOXC13 HOXC4 HPGDS HPN HRC HSD17B12 HSD17B14 HSF1 HSP90B1 HSPA2 HSPA4 HSPA4L HSPB9 HTATSF1 HTR3E HTT ICAM1 ID2 IDUA IER2 IER5L IFNA16 IFRD1 IFT27 IGF2BP1 IGSF9 IKBKB IL12RB1 IL15 IL17RB IL17RC IL1RAP IMPDH2 INCA1 ING1 INHBB INPP5A INPP5E INPP5F INPPL1 INTS11 INTS3 INVS IPO4 IREB2 IRX3 ISCA2 ISL1 ISOC2 IST1 ITGA9 ITGB4 ITPKA ITPKC JADE2 JARID2 JKAMP JUNB KANK1 KANTR KAZN KBTBD11 KCNA10 KCNA5 KCNB2 KCNC3 KCNC4 KCNH3 KCNH8 KCNK13 KCNK3 KCNK7 KCNS2 KDM4D KIFC2 KLC1 KLF13 KLF3 KLHL32 KMT2B L3MBTL2 LAMTOR2 LAMTOR4 LARGE2 LARP1B LARP7 LDHA LEKR1 LEO1 LHFPL3 LHX8 LIM2 LIMD1 LIMK1 LIMS2 LIN28B LINC02210-CRHR1 LMLN LMNB1 LMX1B LNP1 LONRF3 LRFN1 LRP1 LRRC14 LRRC36 LRRC63 LRSAM1 LSP1 LTV1 LUC7L2 LYRM1 LZTS2 MACF1 MACIR MACO1 MAGI3 MALT1 MAN1C1 MAN2A2 MAP1LC3B MAP3K13 MAP3K3 MAP4K4 MAPK8IP3 MAPRE2 MAPT MARS2 MAST4 MBD5 MBD6 MCPH1 MDK MDP1 MED12 MED15 MED18 MED30 MEGF8 MET METRN METTL25 METTL25B MFSD2B MGAT3 MGRN1 MIA3 MID2 MIER1 MIIP MIMS2 MME MMP2 MMP23B MOB1B MOCS3 MPDU1 MPP4 MRM2 MROH5 MRPL10 MRPL2 MRPL23 MRPL40 MRPL41 MRPS2 MRPS34 MSI2 MSL3 MTBP MTFR1 MTRFR MUTYH MXD3 MXD4 MYADML2 MYL12B MYL6B MYLIP MYNN MYRF MYRIP MZT2B NAA20 NAA30 NAA38 NAB1 NAB2 NAGK NALF2 NBL1 NBR1 NCAM2 NCDN NCOA7 NDE1 NDST3 NDUFA11 NDUFAF3 NECAB2 NECTIN3 NEDD4L NEDD8-MDP1 NEO1 NEUROD4 NFASC NFAT5 NFATC1 NFATC4 NFIA NFIC NFKB2 NFYA NHS NICOL1 NIPBL NIPSNAP1 NKX1-1 NKX2-1 NKX2-2 NLRP2 NOC2L NOC4L NOG NPAS2 NPAS4 NQO2 NR2F2 NR4A1 NRARP NRXN2 NSD2 NSDHL NTMT1 NTRK2 NUB1 NUDT16L1 NUDT2 NUP50 NUP93 NWD2 ODR4 OFD1 OGA OGFOD2 OGFRL1 OLFM1 ONECUT2 ONECUT3 OPTN OR2L13 OR51I2 OR52R1 OSBPL9 PACS1 PAGR1 PAIP2 PAK1IP1 PAK4 PAN3 PARP10 PARP16 PARP2 PARP8 PAX7 PAX9 PAXX PCSK9 PDCD6 PDE12 PDE8A PDIA4 PDIK1L PDK3 PDPK1 PDX1 PDXDC1 PER1 PFAS PFKFB2 PGAP2 PGC PGLS PGM1 PHACTR3 PHB2 PHF19 PHF2 PHPT1 PIAS3 PIGW PIKFYVE PIM3 PIN4 PITPNA PITX3 PJVK PKHD1L1 PKIB PKN1 PKP3 PLCB4 PLD3 PLEKHA4 PLEKHF1 PLEKHF2 PLEKHM2 PLXDC2 PMAIP1 POLR1D POLR2B POLR2H POLR3G POU3F3 POU4F2 PPCS PPFIA3 PPM1L PPP1R12B PPP1R37 PRDM6 PRDM8 PRELID3A PRKACA PRKCE PRKCG PRMT1 PRMT5 PROX1 PRR12 PRR13 PRR14 PRR7 PRRT2 PRRT3 PRSS12 PRX PRXL2A PRXL2B PSAT1 PSENEN PSMA5 PSMD13 PSMD14 PSMF1 PSMG2 PTCHD1 PTEN PTGER4 PTGS1 PTH1R PTH2 PTK2B PTMA PTMS PTPN12 PTPN22 PTPRG PYDC1 PYGB PYGM QSER1 R3HDM1 RAB11B RAB38 RAB3IP RAB40C RABEP1 RABGAP1 RAD9B RADIL RAI14 RAMAC RAMP2 RANBP1 RANGRF RAP1B RAP2A RASD2 RASSF1 RBBP4 RBM14 RBM14-RBM4 RBM20 RBM33 RCOR1 RCOR2 RCSD1 RDH10 RDH11 RECQL4 RELA RELCH REPIN1 REPS2 REST RFC5 RGS3 RHOA RHOB RHPN1 RIMKLB RMC1 RMI1 RMND5B RNASE4 RND1 RNF166 RNF220 RNF40 RNMT ROMO1 RORB RPL10 RPL10A RPL21 RPL26 RPL26L1 RPL34 RPL3L RPL4 RPLP1 RPN1 RPS11 RPS6KA4 RPS6KB1 RREB1 RRM2 RRS1 RTN4R RUMY2 RUNDC3A RUNX3 RUSC1 S100PBP S1PR1 S1PR3 SAC3D1 SACK1B SAMD15 SAMD4B SAXO2 SCAF8 SCAI SCN1B SCPEP1 SCYL2 SDCCAG8 SEMA3F SENP2 SENP3 SERF2 SERHL2 SERINC2 SERINC4 SERPINI1 SET SETD5 SETD6 SETX SFRP5 SFXN2 SGCB SH2B1 SH2B3 SH2D6 SH3GLB1 SHANK3 SHISA5 SHOC2 SIK2 SIPA1L3 SIRT4 SKI SKIL SLC10A3 SLC22A11 SLC22A15 SLC22A31 SLC24A1 SLC24A3 SLC25A35 SLC26A1 SLC29A1 SLC2A11 SLC2A4 SLC30A2 SLC35A4 SLC35G1 SLC3A2 SLC43A1 SLC44A3 SLC48A1 SLC5A5 SLC68A1 SLC6A2 SLC6A5 SLC6A8 SLCO3A1 SMAD1 SMAD6 SMARCA4 SMARCA5 SMC4 SMCO3 SMCR8 SMG7 SMIM20 SNAP25 SNRNP25 SNRPB2 SNRPN SNURF SNX1 SNX11 SNX15 SNX22 SNX25 SNX33 SOBP SOCS2 SOCS5 SORCS2 SOWAHA SOX11 SOX7 SOX8 SOX9 SP140L SP4 SPACA9 SPAST SPATA1 SPCS2 SPDYA SPIN1 SPIRE2 SPNS1 SPOCD1 SPPL2B SPRY1 SPTBN1 SPTBN4 SQSTM1 SREBF2 SRF SRMS SRSF12 SRSF3 SRSF5 SS18L1 SS18L2 SSH3 SSR2 SSRP1 SSTR5 ST6GALNAC3 STAC STARD9 STKLD1 STMND1 STXBP1 STXBP5 SUFU SUGCT SULT1A2 SUN1 SUZ12 SYK SYNE2 SYNGR4 SYT12 SYT5 TAAR1 TAB1 TACC1 TACC2 TAF1A TAF6L TAFA5 TANGO2 TARBP2 TBC1D1 TBC1D14 TBC1D3 TBC1D3C TBC1D3E TBC1D3F TBC1D3G TBC1D3H TBC1D3I TBC1D3K TBC1D3L TBKBP1 TBL1X TBPL1 TBX2 TBXAS1 TCP11L1 TCP11L2 TCTN1 TEAD4 TEX264 TEX29 TFG TGIF2 TGIF2-RAB5IF THAP3 THEM6 THRA TIGD5 TIMM13 TLE6 TLNRD1 TM6SF2 TMED3 TMEM102 TMEM126B TMEM177 TMEM187 TMEM200A TMEM208 TMEM219 TMEM260 TMEM263 TMEM38A TMEM42 TMEM50A TMEM63B TMEM63C TMEM80 TMEM87B TMUB1 TNFRSF12A TNS2 TOP1MT TP53I3 TP53INP2 TP73 TPBG TPM1 TPP1 TPP2 TPTE TRAF3 TRAPPC13 TRIM36 TRIM41 TRIM67 TRIM8 TRIOBP TRMT10C TROAP TSACC TSHZ1 TSHZ3 TSNAXIP1 TSPAN7 TTC21A TTC27 TTC4 TTC9C TUBA1C TUBA8 TUBB6 TXN2 TXNDC16 TXNDC17 TYW1 U2AF2 UBA52 UBB UBE2E2 UBE2Q2 UBE3B UBE4B UBXN10 UCHL3 ULBP2 UNG UROD USB1 USP17L4 USP3 USP30 USP38 USP39 USP5 USP8 UST UTP18 UVSSA VAPA VASP VEGFA VENTX VEZT VMA22 VMAC VMP1 VPS11 VPS26B VPS37C VSIG2 VSTM2B WBP1L WDFY2 WDR20 WDR6 WDR81 WDR83OS WDR93 WWC2 WWC3 WWP1 XPO7 YAP1 YBX1 YEATS4 YIPF2 YIPF3 YPEL3 ZBED2 ZBED6 ZBTB16 ZBTB18 ZC3H14 ZDHHC14 ZDHHC19 ZFAND3 ZFAND4 ZFP41 ZFP69B ZFP91 ZFTRAF1 ZFYVE27 ZHX2 ZIK1 ZMIZ1 ZNF10 ZNF140 ZNF165 ZNF180 ZNF185 ZNF257 ZNF273 ZNF276 ZNF277 ZNF292 ZNF333 ZNF385A ZNF430 ZNF449 ZNF469 ZNF48 ZNF488 ZNF503 ZNF544 ZNF555 ZNF580 ZNF581 ZNF619 ZNF660 ZNF726 ZNF74 ZNF789 ZNF791 ZNF83 ZNF84 ZNF841 ZNF860 ZNF880 ZRSR2 ZSCAN1 ZSWIM9 ZWILCH ZXDC

Column: 13148_2018_555_MOESM8_ESM.xlsx-Top_Genes_DM_Visual-Unnamed_13
Genes (6): HTT MRM2 NECAB2 PLEKHF2 PRR7 SMAD6
